Paper: PMC12619534 (part 2 of 2)
Source: Rummagene, which extracts columns of genes from supplementary tables. Genes are given as human symbols even where the study used another organism, and not in the table's order.

Column: supplementary_table_s5_deg_list_for_cluvar_subclones_bbaf603.xlsx-breast_cancer_up-Unnamed_15
Genes (184): ABCC2, ACTG1, ACTN1, ADD3, ALDH3B2, ANKRD37, ANP32E, ANXA2, ARL15, ARL6IP1, ATP1B1, ATP8A2, AURKA, AZGP1, B2M, B3GALT5, BACH1, BAMBI, BASP1, BICD1, BST2, CA8, CCNA2, CCSER1, CDCA3, CDCA8, CDKN1A, CEMIP2, CENPE, CKS2, CLEC3A, CLU, COXFA4L3, CPE, CPEB2, CRABP1, CRABP2, CSAD, CTSD, CYP1B1, DACH1, DBI, DEPDC1, DHRS2, DOCK8, DTNA, DUSP2, EDN1, EFNA5, EHF, ELOVL2, EPB41L4A, EPPK1, FABP5, FABP7, FAM110B, FAT1, FBXO32, FGF13, FHL2, FLNA, FRMD3, FRMD6, FTH1, FTL, GAS2L3, GSTM3, GTSE1, H1-10, H1-2, H2AC6, H2AZ1, H2BC15, H2BC4, H2BC5, H4C8, HMGB1, HMGB2, HMGB3, HMMR, HSP90AA1, HSPA1A, HSPB1, ID1, ID3, IGFBP2, IGFBP5, ISG15, ITPR1, KALRN, KCNMA1, KIF14, KIF20A, KIF23, KNSTRN, KPNA2, KRT7, KRT80, LAMA3, LAPTM4B, LIMCH1, LMO4, LRP2, LTBP1, LURAP1L, LXN, LYST, MAP2, MAPT, MATN2, MB21D2, MCC, MECOM, MGST1, MUCL1, MYH9, MYL9, MYLK, MYO1B, MYO1E, NAALADL2, NDC80, NEDD9, NEK2, NFKBIA, NKAIN1, NRXN3, NUPR1, NUSAP1, OPHN1, PALLD, PGM2L1, PHF19, PHGDH, PLK1, PLK2, PRDX1, PRKG1, PSD3, PSRC1, RALYL, RANBP1, RARRES1, S100A1, S100A10, S100A6, SACK1D, SAMD4A, SCIN, SELENOM, SFN, SLC3A2, SLC7A8, SMIM5, SNCG, SOX4, SPTSSB, SSBP2, SSTR2, STC2, STMN1, SYBU, TACC1, TAGLN2, TM4SF1, TMEM40, TMPRSS3, TMSB4X, TSPAN5, TSTD1, TUBA1A, TUBA1B, TUBA1C, TUBA4A, TUBB, TUBB3, TXNIP, UBE2S, UBE2T, UBL3, VTCN1, ZFP36L1, ZNF704, ZSWIM6

Column: supplementary_table_s5_deg_list_for_cluvar_subclones_bbaf603.xlsx-breast_cancer_up-Unnamed_18
Genes (288): ACAT2, ACTG1, ACTN1, AGR2, AMZ1, ANGPT1, ANLN, ANP32E, APOE, AQP3, AREG, ARHGAP11A, ARL6IP1, ARMC7, ASPM, ATAD2, AURKA, AURKB, BCL2, BEX3, BIRC5, BRCA1, BRINP3, BRIP1, BRME1, BST2, BUB1B, C6orf141, CA8, CALM1, CCNA2, CCNB1, CCNB2, CCNE2, CDC20, CDC25C, CDCA3, CDCA8, CDK1, CDKN3, CDT1, CENPE, CENPF, CENPM, CENPN, CENPU, CEP55, CHCHD7, CIT, CKB, CKS2, CLSPN, CLSTN2, CNIH2, COX6C, COXFA4L3, CRABP1, CRABP2, CRACR2B, CYB5D2, DDIT3, DDIT4, DDX39A, DEK, DEPDC1, DHFR, DIAPH3, DLGAP5, DNMT1, DPYD, DTL, DTYMK, DUSP2, DUT, E2F1, EIF4EBP1, EPHA6, EXO1, EZH2, FABP5, FAM111A, FAM111B, FBXO5, FHL2, FOSB, FTH1, FTL, GAL, GAPDH, GAS2L3, GCHFR, GDPD3, GINS2, GMNN, GNG4, GPAT3, GPRC5A, GPSM2, GTSE1, H1-10, H1-5, H2AC20, H2AJ, H2AZ1, H4C3, HBA1, HELLS, HJURP, HLA-A, HLA-B, HMGB1, HMGB2, HMGB3, HMGN2, HMMR, HMOX1, HSP90AA1, HSPA1A, HSPB1, IER3, IGFBP2, IGFBP4, IRF1, ISG15, ISG20, ITGA2, KAT6B, KIF11, KIF14, KIF18B, KIF20A, KIF20B, KIF23, KIF2C, KIF4A, KIFC1, KNL1, KNSTRN, KPNA2, KRT18, KRT8, KRT81, LAPTM4B, LAT2, LMNB1, LMO4, LOC400499, LRP1B, LYPD6B, MAB21L4, MAD2L1, MALRD1, MAST4, MCM10, MCM3, MCM5, MCM7, MDK, MELK, MESP1, MGP, MKI67, MMP16, MND1, MOB3B, MSMB, MT1X, MT2A, MYBL2, MYL9, MYRIP, NASP, NAV3, NCAPG, NCAPG2, NCMAP, NDC80, NEK2, NFKBIA, NMB, NME4, NOS1AP, NUCLEOLIN, NUF2, NUSAP1, NXN, OLFML3, P2RX4, PBK, PCDH19, PCLAF, PCNA, PDE10A, PDE4B, PDE4D, PDLIM1, PDZK1, PGCKA1, PHF19, PHGDH, PHLDA2, PIF1, PITX1, PKIB, PLAAT4, PLK1, POLD3, POLQ, PPM1E, PPP1R3A, PRC1, PRDX1, PRIM1, PRIM2, PRR11, PSMB9, PSRC1, PTGES, PTMA, PTPRM, PTTG1, PYCARD, RAD51, RANBP1, RBBP8, RBL1, RCAN3, RELB, RGS16, RGS22, RHOV, ROBO2, RPL22L1, RPS8, RRM2, S100A14, S100A4, S100A8, S100P, SACK1D, SDK1, SFN, SGO1, SGO2, SIVA1, SLC3A2, SLC5A8, SLC7A5, SMC4, SMIM22, SNCG, SNED1, SPC25, SPINK4, SPMIP8, STMN1, SYNE2, TACC3, TAGLN2, TANGO6, TENM3, TEX14, TEX19, TFF1, TFF3, TGFBR3, THSD7B, TIAM1, TIMP1, TK1, TM4SF1, TMPO, TNFAIP2, TOP2A, TPX2, TUBA1B, TUBA1C, TUBA4A, TUBB, TUBB3, TUBB4B, TYMS, UBE2C, UBE2S, UBE2T, WDR76, ZNF385D, ZWINT

Column: supplementary_table_s5_deg_list_for_cluvar_subclones_bbaf603.xlsx-breast_cancer_down-Unnamed_3
Genes (144): ABCD3, ACAT2, ACTG1, ACTN1, ANLN, ANP32E, ANXA2, ARL6IP1, ATP1B1, ATP8A2, ATXN1, AURKA, AURKB, BACH1, BAMBI, BASP1, BICD1, BUB1B, CCNA2, CCNB1, CCSER1, CDCA3, CDCA8, CDK1, CEMIP2, CENPE, CENPF, CLSPN, CPE, CPEB2, CRABP1, CTSD, CYP1B1, DACH1, DAPK2, DEPDC1, DOCK8, DTNA, DUSP2, EDN1, EEIG2, EFNA5, EPB41L4A, EPPK1, FABP7, FAM110B, FAT1, FLNA, FRMD3, FRMD5, GAS2L3, GRIP1, GTSE1, H2AC6, H4C8, HMGB1, HMGB2, HMGN2, HMMR, HSP90AA1, HSPB1, ID3, IGFBP2, KALRN, KIF23, KIF2C, KPNA2, KRT80, KYNU, LAMA3, LAPTM4B, LIMCH1, LTBP1, LURAP1L, LXN, LYPD6B, LYST, MAD2L1, MAPT, MATN2, MB21D2, MCC, MECOM, MKI67, MYBL2, MYH9, NAALADL2, NASP, NUF2, NUPR1, NUSAP1, OPHN1, PBK, PCLAF, PCNA, PGM2L1, PHF19, PLK1, PLK2, PRC1, PRDX1, PRIM1, PRKG1, PRR11, PSRC1, RALYL, RANBP1, RBPMS, RRM2, SCIN, SFN, SLC3A2, SLC7A8, SMC4, SOX4, SPC25, SPTSSB, STC2, STMN1, SYNE2, TACC1, TACC3, TAGLN2, TEX14, TK1, TMPRSS3, TMSB4X, TOP2A, TSPAN5, TUBA1B, TUBA1C, TUBB, TUBB3, TUBB4B, TYMS, UBE2C, UBE2S, UBE2T, UBL3, VTCN1, ZC3HAV1, ZFP36L1, ZSWIM6, ZWINT

Column: supplementary_table_s5_deg_list_for_cluvar_subclones_bbaf603.xlsx-breast_cancer_down-Unnamed_6
Genes (175): ACAT2, ACTG1, ADAMTS19, ANLN, ANP32E, ARHGAP11A, ARL6IP1, ASPM, ATAD2, ATP1B1, AURKA, AURKB, B4GALT1, BIRC5, BRCA1, BST2, BUB1B, CA8, CALM1, CCNA2, CCNB1, CCNB2, CDC20, CDC25C, CDCA3, CDCA8, CDK1, CDKN3, CDT1, CENPE, CENPF, CENPM, CENPN, CENPU, CEP55, CIT, CKB, CKS2, CLSPN, CNIH2, COX6C, DDX39A, DEK, DEPDC1, DHFR, DIAPH3, DLGAP5, DNMT1, DTYMK, DUT, E2F1, EIF4EBP1, ELOVL2, EXO1, EZH2, FABP5, FAM111A, FAM111B, FBXO5, FTL, GAS2L3, GCHFR, GINS2, GMNN, GPRC5A, GPSM2, GTSE1, H1-10, H2AC20, H2AZ1, H4C3, HELLS, HJURP, HMGB1, HMGB2, HMGB3, HMGN2, HMMR, HSP90AA1, HSPA1A, IER3, IGFBP4, KIF11, KIF14, KIF18B, KIF20A, KIF20B, KIF23, KIF2C, KIF4A, KIFC1, KNL1, KNSTRN, KPNA2, LMNB1, MAB21L4, MAD2L1, MCM10, MCM3, MCM7, MELK, MKI67, MND1, MT1X, MT2A, MYBL2, NASP, NCAPG, NCAPG2, NDC80, NEK2, NMB, NUCLEOLIN, NUF2, NUPR1, NUSAP1, PBK, PCDH19, PCLAF, PCNA, PDE10A, PGM2L1, PHF19, PHGDH, PHLDA2, PIF1, PITX1, PKIB, PLK1, POLD3, POLQ, PRC1, PRIM1, PRR11, PSRC1, PTMA, PTTG1, RAD51, RANBP1, RANBP17, RBBP8, RBL1, RRM2, SACK1D, SDK1, SFN, SGO1, SGO2, SIVA1, SLC3A2, SLC7A5, SMC4, SOX4, SPC25, STMN1, SYNE2, TACC3, TAGLN2, TEX14, TK1, TM4SF1, TMPO, TOP2A, TPX2, TUBA1B, TUBA1C, TUBB, TUBB3, TUBB4B, TYMS, UBE2C, UBE2S, UBE2T, WDR76, ZWINT

Column: supplementary_table_s5_deg_list_for_cluvar_subclones_bbaf603.xlsx-breast_cancer_down-Unnamed_9
Genes (90): ANKS1B, ANLN, APBB2, ARL6IP1, ASPM, ATAD2, AURKA, AURKB, BIRC5, BRINP3, CCNA2, CCNB1, CCNB2, CDH1, CDK1, CENPE, CENPF, CENPU, CKB, DEK, DLGAP5, DNMT1, DUT, EZH2, FAM111A, FBXO5, GPSM2, GTSE1, H1-10, H4C3, HMGB2, HMMR, HS6ST3, ITGA2, KAT6B, KIF11, KIF14, KIF18B, KIF20B, KIF23, KIF2C, KIF4A, KIFC1, KNL1, KPNA2, LARGE1, MACROD2, MAD2L1, MAST4, MELK, MKI67, MND1, MT-ND6, MYBL2, NASP, NCAPG, NDC80, NUF2, NUSAP1, PBK, PCLAF, PCNA, PLK1, PPP3CA, PRC1, PRIM2, PSRC1, PTTG1, RAD51B, RANBP17, RBL1, ROBO2, RRM2, SACK1D, SHISA9, SLC7A5, SMC4, SMYD3, SPC25, SYNE2, TACC3, TMPO, TOP2A, TPX2, TUBA1B, TUBB, TUBB4B, TYMS, UBE2C, UBE2S

Column: supplementary_table_s5_deg_list_for_cluvar_subclones_bbaf603.xlsx-breast_cancer_down-Unnamed_12
Genes (179): ABCC11, ABCC2, ABCD3, ADD3, AFF3, ALCAM, ALDH3B2, ANK3, ANKRD37, ANKS1B, ANXA2, ARHGAP26, ARL15, ASTN2, ATP1B1, ATP8A2, ATXN1, AZGP1, B2M, B3GALT5, BACH1, BAMBI, BASP1, BCAS1, CADPS2, CCSER1, CDKN1A, CEMIP2, CLEC3A, CLU, CPE, CPEB2, CSAD, CTNND2, CTSD, CYP1B1, CYP4F8, DACH1, DAPK2, DBI, DOCK8, DST, DTNA, EDN1, EEIG2, EFNA1, EFNA5, EGLN3, EHF, ELF3, ELOVL2, EPB41L4A, EPPK1, ESR1, FABP7, FAM110B, FAT1, FBXO32, FGF13, FGFR1, FHIT, FLNA, FMN1, FOXO1, FRMD3, FRMD6, FTH1, GHR, GPC5, GPRC5A, GRIK1, GRIP1, GSTM3, H1-2, H2AC6, H2BC15, H2BC4, H2BC5, H4C8, HIPK2, HMOX1, HOPX, ID1, ID3, IGF1R, IGFBP2, IGFBP5, IMMP2L, INPP4B, ITPR1, KALRN, KCNMA1, KITLG, KRT7, KRT80, KYNU, LAMA3, LAPTM4B, LARGE1, LDLRAD4, LIMCH1, LIPH, LRP2, LTBP1, LURAP1L, LXN, LYST, MACC1, MAP2, MAPT, MATN2, MB21D2, MCC, MECOM, MGST1, MUCL1, MYH9, MYLK, MYO1B, MYO1E, NAALADL2, NCAM2, NCKAP5, NEDD9, NRXN3, NUPR1, OPHN1, PALLD, PARD3B, PGM2L1, PLA2G2A, PLK2, PPM1H, PRICKLE2, PRKG1, PSD3, RAB11FIP1, RALYL, RANBP3L, RARRES1, RORA, S100A1, S100A10, SAMD12, SAMD4A, SAT1, SCD, SCIN, SEC14L2, SELENOM, SLC24A3, SLC7A5, SLC7A8, SNX25, SOX4, SPTSSB, SSBP2, SSTR2, STC2, SYBU, TACC1, TCF7L1, THSD4, TMEM117, TMEM164, TMEM40, TMPRSS3, TMSB4X, TRPS1, TSPAN5, TSTD1, TUBA1A, TXNIP, UBL3, UGT2B15, VTCN1, WWOX, ZFP36L1, ZNF704

Column: supplementary_table_s5_deg_list_for_cluvar_subclones_bbaf603.xlsx-breast_cancer_down-Unnamed_15
Genes (131): ABTB2, ADAMTS19, AFF3, AMZ1, ANKS1B, APBB2, AQP3, ATAD2, B4GALT1, BCL2, BEX3, BRCA1, BRINP3, BRIP1, CDH1, CDT1, CENPP, CKB, CLIC3, COL21A1, COX6C, CRACR2B, CREB3L1, DDIT4, DENND1B, DIAPH3, DPYD, DTL, E2F1, EPHA6, ERBB4, ESR1, EZH2, FAM111B, FARP1, FBXO5, FHIP1A, FHIT, FMN1, FOSB, FOXP2, GAPDH, GDPD3, GINS2, GREB1, GREB1L, GRIP1, H2AC20, H2AJ, H4C3, HBA1, HELLS, HS6ST3, HSD17B1, IER3, IMMP2L, ITGA2, KAT6B, KCNH1, KCNQ5, KLF2, KRT18, KRT8, KRT81, LARGE1, LDLRAD4, LMCD1, MACROD2, MALRD1, MAN1A1, MAST4, MCM3, MCM5, MCM7, MDK, MELK, MGP, MT-ND6, MT1X, MYBL2, MYRIP, NALF1, NAV3, NCAM2, NCAPG2, NMB, NME4, NOS1AP, NPNT, OLFML3, P2RX4, PDE10A, PDE4B, PDLIM1, PGCKA1, PHLDA2, PKIB, PLXDC2, POLD3, POLQ, PPP3CA, PRIM2, PTGES, PTPRM, PTPRN2, RAD51, RAD51B, RANBP17, RBL1, ROBO2, RPL22L1, RPS8, S100A14, S100P, SCD, SHISA9, SLC12A2, SLC4A8, SMIM22, SMYD3, SNED1, SPINK4, STARD13, TFF1, TFF3, THSD4, TRPS1, TTC6, WDR76, ZBTB20, ZNF385D

Column: supplementary_table_s5_deg_list_for_cluvar_subclones_bbaf603.xlsx-breast_cancer_down-Unnamed_18
Genes (129): ABCC11, ABCC2, ABCD3, AFF3, ALCAM, ALDH3B2, ANK3, ANKRD37, ANXA2, APBB2, ARHGAP26, ARL15, ATP8A2, ATXN1, AUTS2, AZGP1, B3GALT5, B4GALT1, BACH1, BCAS1, CADPS2, CCSER1, CENPP, CLIC3, CLU, CPE, CPEB2, CSAD, DACH1, DBI, DST, DTNA, EDN1, ELOVL2, EPB41L4A, EPPK1, ERBB4, ESR1, FABP7, FAM110B, FGF13, FHIP1A, FHIT, FMN1, FRMD3, GHR, GPC5, GREB1, GREB1L, GRIK1, GRIP1, H1-2, H2AC6, H2BC15, H2BC4, H2BC5, H4C8, HS6ST3, ID3, IGFBP5, IMMP2L, INPP4B, ITPR1, KALRN, KCNMA1, KITLG, KRT7, KRT80, KYNU, LARGE1, LDLRAD4, LIMCH1, LIPH, LMCD1, LONRF2, LTBP1, LURAP1L, LYST, MACC1, MACROD2, MAPT, MATN2, MB21D2, MECOM, MUCL1, MYH9, NAALADL2, NCAM2, NCKAP5, NEDD9, NPNT, NRXN3, OPHN1, PALLD, PARD3B, PGR, PLK2, PRAG1, PRKG1, RALYL, RORA, S100A1, S100A10, S100A6, SAMD12, SAMD4A, SCD, SCIN, SEC14L2, SLC24A3, SLC7A8, SOX4, SPTSSB, SSBP2, STARD13, STC2, SYBU, TCF7L1, THSD4, TMEM117, TMSB4X, TRPS1, TSPAN5, TSTD1, TXNIP, UBL3, VTCN1, WWOX, ZNF704

Column: supplementary_table_s5_deg_list_for_cluvar_subclones_bbaf603.xlsx-pancreatic_cancer_up-Unnamed_3
Genes (28): ABTB2, ADGRL3, BAG3, CADM1, CYP3A5, DDIT3, DDIT4, DLGAP1, DNAJB1, EGR1, EPHA4, GNGT1, GRK6, HERPUD1, HMGA2, HSPA1A, HSPA1B, HSPA6, HSPD1, HSPH1, IER3, IGFBP3, ITGA2, KHDRBS3, MUC16, PMEPA1, RANBP17, SERPINA1

Column: supplementary_table_s5_deg_list_for_cluvar_subclones_bbaf603.xlsx-pancreatic_cancer_up-Unnamed_6
Genes (40): ANKRD36C, CCSER1, CEACAM5, CEACAM6, CYP3A5, DEPP1, DNAH5, ERN2, F5, HDAC9, HSPA1A, HSPA1B, HSPH1, INTS6, LARGE1, LCN2, LUZP2, MACC1, MAGI1, MECOM, MEIS1, MUC5B, NAALADL2, NALF1, NBEA, NBEAL2, NFKBIZ, NPSR1, NR3C2, NRG3, PGGHG, PPM1L, PRKG1, RAPGEF5, SORBS2, TLE4, TMC5, TNFAIP2, TSHZ2, UTY

Column: supplementary_table_s5_deg_list_for_cluvar_subclones_bbaf603.xlsx-pancreatic_cancer_up-Unnamed_9
Genes (268): A2M, ABTB2, ABTB3, ADGRL3, ADIRF, AKAP12, AKR1C2, ALPK3, ANKRD1, ANPEP, AQP5, AREG, ARHGAP15, ASPM, AUTS2, BACH2, BAG3, BAMBI, BCAR3, BCL2, C11orf96, C1R, C3, CACNA1C, CADM1, CALD1, CAMK1D, CAMK4, CARD18, CCDC80, CCL20, CCL5, CCN1, CCN2, CCNB1, CD109, CD247, CD74, CD83, CDKN1C, CDKN2A, CEMIP, CENPF, CHRM3, CHRNA7, CLDN10, CLDN5, COL1A1, COL1A2, COL3A1, COL6A2, COXFA4L2, COXFA4L3, CPA6, CRTAC1, CRYAB, CSGALNACT1, CXCL1, CXCL14, CXCL2, CXCL3, CXCL5, CXCL8, CXCR4, DDIT3, DDIT4, DDR2, DEFB1, DLGAP1, DMBT1, DNAJB1, DUSP2, EDN1, EEF1G, EGR1, EGR3, EMP1, EPHA4, EPHB3, EREG, F3, FHIP1A, FKBP5, FN1, FRAS1, FRMD5, FYN, G0S2, GABRP, GAPDH, GEM, GNGT1, GPC5, GPC6, GREB1L, GRK6, H2BC11, H2BC5, HERPUD1, HKDC1, HLA-DPA1, HLA-DQA1, HLA-DRA, HLA-DRB1, HMGA2, HMGB3, HOMER1, HSPA1A, HSPA1B, HSPA6, HSPD1, HSPH1, ICAM1, IER3, IFI27, IFITM1, IFITM3, IGFBP2, IGFBP5, IGFBP7, IL1B, IMMP2L, INSIG1, IRF8, ITGA2, ITPKC, KHDRBS3, KRT14, KRT16, KRT17, KRT5, KRT6A, KRT7, KRT81, KYNU, LAMA3, LAMC2, LDHB, LDLRAD4, LGALS1, LIF, LINGO2, LRMDA, LSAMP, MACROD2, MGP, MGST1, MIA, MKI67, MMP1, MMP9, MSR1, MT1E, MT1G, MT1M, MT1X, MT2A, MUC13, MUC16, MYLIP, MYRFL, NDRG1, NEGR1, NFKB1, NFKBIA, NIBAN1, NIM1K, NME2, NNMT, NR4A1, NUAK2, PCSK1N, PDE10A, PDE3A, PDE3B, PDE4B, PDE4D, PEG10, PELI2, PID1, PIEZO2, PIGR, PIK3C2G, PLAAT4, PLAT, PLAUR, PLCB1, PLXDC2, PMEPA1, POU2F2, PTGDS, PTGES, PTGS2, PTPRM, PTPRR, PTTG1, RAB31, RANBP17, RARRES1, RASGRP3, RBP1, RGCC, RGS16, RGS2, RGS6, RHEX, RIMKLB, RIPOR2, RNASE1, RNF39, RPS10, RPS27A, RPS4X, RPS7, RRAD, RRM2, S100A2, S100A4, S100A9, SAA1, SACK1A, SACK1D, SDK1, SERPINA1, SERPINA3, SERPINB2, SERPINB3, SERPINB9, SERPINE1, SESN3, SLC24A3, SLC2A3, SLC35F3, SLC6A14, SLC9C1, SLIT2, SLPI, SNAI1, SOX6, SOX7, SRGN, STAT4, STC1, SYTL3, TAF4B, TAGLN, TESC, TGFBI, TGM2, TIMP1, TIMP3, TNFAIP3, TNS4, TOP2A, TUBA1A, TULP2, UBE2C, VASN, VAV3, VCAN, VIM, WFDC2, WNT9A, ZBTB16, ZC3H3, ZEB2, ZFAND2A, ZNF114

Column: supplementary_table_s5_deg_list_for_cluvar_subclones_bbaf603.xlsx-pancreatic_cancer_up-Unnamed_12
Genes (232): ABCA10, ABTB2, ABTB3, ADGRL3, AGR2, AGR3, ALPK3, AQP5, ARL14, AUTS2, BACH2, BAG3, BAMBI, BCAS1, BTNL8, C11orf96, CA8, CA9, CACNA1C, CACNA1D, CADM1, CATSPERB, CCDC181, CCL20, CCN2, CDH19, CEACAM5, CEACAM6, CEMIP, CFTR, CHD9NB, CHRM3, CITED2, CLDN10, COXFA4L3, CP, CRACD, CTSE, CXCL5, CXCL8, CYP1B1, CYP3A5, DCDC2, DDIT3, DDR2, DEFB1, DEPP1, DEPTOR, DIPK2A, DLGAP1, DMBT1, DNAH5, DNAJB1, DUSP2, EAF2, EDN1, EEF1G, EGLN3, EGR1, EMP1, EPHA4, EPHB3, EREG, ERO1B, F5, FAM53C, FHIP1A, FMO5, FOXJ1, FRAS1, FRMD5, FRY, FYN, G0S2, GABRP, GADD45G, GAPDH, GDA, GDF15, GNGT1, GPX2, GRIN2D, GRK6, GSDMB, GULP1, H2BC5, H4C3, HDAC9, HERPUD1, HHLA2, HKDC1, HMGA2, HMGCS1, HPGD, HSPA1A, HSPA1B, HSPA6, HSPD1, HSPH1, ID2, IER3, IFI27, IFITM2, IGFBP1, IGFBP2, IGFBP3, IGFBP5, IGSF11, IL17RB, INSIG1, IRF8, ITGA2, ITGBL1, KCNH8, KHDRBS3, KIF26B, KLF2, KRT23, LAMC2, LARGE1, LCN2, LEKR1, LGALS1, LGALS4, LIF, LSAMP, LYZ, MACC1, MAF, MARCHF3, MEIS1, MIA, MMP7, MUC13, MUC16, MYBPC1, MYLIP, MYRFL, NBEA, NCKAP5, NFKBIA, NKAIN3, NME2, NNMT, NPSR1, NRARP, NTN4, PCED1B, PCSK1N, PCSK5, PDK4, PEG10, PGC, PHGR1, PI3, PIGR, PIP5K1B, PLAAT4, PLAT, PLAUR, PLCB1, PLCB4, PLXDC2, PMEPA1, POU2F2, PPM1L, PRKG1, PRKN, PRSS2, PTGS2, PTPRD, PTPRR, RANBP17, RAPGEF5, RARRES1, RASGRP3, RBP1, RGCC, RGS16, RNASE1, RNF39, RPS10, RPS27A, RPS4X, RPS7, S100A4, SACK1D, SCD, SEMA6A, SERPINA1, SERPINA3, SESN3, SHISA2, SIPA1L2, SLC3A1, SLC40A1, SLC6A14, SLC6A8, SLC9C1, SLPI, SORBS1, SORBS2, SOX6, SPINK1, STXBP6, TCN1, TENM4, TESC, TFF1, TFF2, TFF3, THRB, TIMP1, TLE4, TM4SF1, TM4SF4, TMC5, TMEM178B, TMEM45A, TNFAIP3, TNFRSF11B, TOX, TSHZ2, TSPAN1, TSPAN8, TUBA1A, TXNIP, UPK1B, VCAN, VNN1, WFDC2, ZFAND2A

Column: supplementary_table_s5_deg_list_for_cluvar_subclones_bbaf603.xlsx-pancreatic_cancer_up-Unnamed_15
Genes (247): ADAM28, ADAMTS9, ADH1C, AGBL4, AGR2, AGR3, AK8, ALDH1A2, ANKFN1, ANKRD36C, ANXA10, ARHGEF38, ARL14, ATF3, ATP10B, ATP1A3, BCAS1, BNIP5, BPIFB1, BTNL8, C2CD4A, CA9, CACNA1D, CACNG8, CADM2, CASR, CATSPERB, CCDC181, CCDC183, CCDC85A, CCSER1, CD69, CD74, CEACAM5, CEACAM6, CFAP45, CHD9NB, CITED1, CLDN10, CLDN18, CLU, COL9A2, CP, CPNE4, CRACD, CTNNA3, CTSE, CXCL17, CXCL6, CYP1B1, DCDC2, DEFB1, DEPP1, DEPTOR, DMBX1, DNAH5, DOC2B, DOCK3, DUOX2, DUOXA2, DYNC2H1, EDA, EDIL3, EDN1, EEF1G, EGLN3, ENTREP2, EREG, ERN2, F5, FAM3D, FER1L6, FILIP1L, FMO5, FOS, FOSB, FRY, FSIP2, FUT8, GAPDH, GDA, GDF15, GNA14, GNG2, GPX2, GRID1, GRK6, GSDMB, GSTA1, GUCY1A2, H4C3, HDAC9, HES1, HILPDA, HLA-DRA, HLA-DRB1, HLA-DRB5, HPGD, HTR1F, ICAM1, IFI27, IFITM1, IFITM2, IFITM3, IGFBP1, IGFBP2, IGFBP3, IL1R2, IL1RAPL2, ITGBL1, KBTBD12, KCND2, KCNH8, KCNQ3, KIF26B, KLF2, KRT23, LAMC2, LCN2, LEFTY1, LGALS4, LRATD1, LRP1B, LSAMP, LUZP2, LY6D, LYZ, MACC1, MAGI1, MARCHF3, MECOM, MIA, MMP7, MRFAP1L2, MT1E, MT1G, MT1H, MT1M, MUC1, MUC3A, MUC5AC, MUC5B, MUCL3, NCKAP5, NFKB1, NFKBIA, NIBAN1, NKAIN3, NLGN1, NME2, NNMT, NPAS3, NPSR1, NR5A2, NRG3, NTN4, NTRK3, OLFM4, ONECUT1, PAK3, PCED1B, PCSK5, PDE4C, PDK4, PHGR1, PI3, PIP5K1B, PLCB4, PLCXD3, PLEKHA4, PNPLA2, PPARG, PPM1L, PPP2R2B, PRKCG, PRKG1, PSCA, RAPGEF5, RERG, RFX2, RGS5, RGS7, RIMS2, RNF183, ROR1, RPS10, RPS27A, RPS4X, RPS7, S100A4, SCD, SCIN, SCTR, SEMA4A, SEMA6A, SEMA6D, SIPA1L2, SLC40A1, SLC4A4, SLC6A14, SLC6A8, SLPI, SORBS2, SOX5, SPINK1, SPIRE2, ST6GALNAC3, STXBP6, SULT1C2, TCHH, TCN1, TENM3, TENM4, TESC, TFF1, TFF2, TFF3, TIMP1, TM4SF1, TM4SF4, TMC5, TMEM163, TMEM178B, TMEM238L, TMEM45A, TNFAIP2, TNFRSF11B, TOX, TSHZ2, TSPAN1, TSPAN8, TTR, TXNIP, UPK1B, UTY, VNN1, VWA3B, WFDC10B, WFDC2, XKR6, ZC3H12B, ZMAT1, ZNF19, ZNF584, ZNF608, ZNF804A, ZNF844

Column: supplementary_table_s5_deg_list_for_cluvar_subclones_bbaf603.xlsx-pancreatic_cancer_up-Unnamed_18
Genes (215): ABTB2, ADIRF, AKAP12, AKR1C2, ANGPTL4, ANKRD1, ANPEP, AREG, ARHGAP15, ASPM, BAG3, BCAR3, BCL2, C11orf96, C1R, C3, CALD1, CAMK1D, CAMK4, CARD18, CCDC80, CCL20, CCL5, CCN1, CCNB1, CD109, CD7, CD74, CD83, CDKN1C, CDKN2A, CENPF, CLDN5, CLU, COL1A1, COL3A1, COL6A2, COXFA4L3, CRTAC1, CRYAB, CSGALNACT1, CXCL1, CXCL14, CXCL2, CXCL3, CXCL5, CXCL8, CXCL9, CXCR4, DDIT4, DNAJB1, DUSP2, EDN1, EEF1G, EGR1, EIF4A3, EMP1, EREG, F3, FADS3, FHIP1A, FKBP5, FN1, FOS, FRMD3, G0S2, GAPDH, GEM, GNGT1, GNLY, GPC6, GREB1L, GRK6, H1-5, H2BC11, HKDC1, HLA-DPA1, HLA-DQA1, HLA-DRA, HLA-DRB1, HMGB3, HOMER1, HPGD, HSD17B6, HSPA1A, HSPA1B, HSPA6, HSPD1, ICAM1, IER3, IFI27, IFITM1, IFITM3, IGFBP7, IL1B, IMMP2L, ITGA2, ITPKC, KRT14, KRT16, KRT17, KRT5, KRT6A, KRT7, KRT81, KYNU, LAMA3, LAMC2, LDHB, LDLRAD4, LGALS1, LINGO2, LRMDA, MACROD2, MAPK10, MGST1, MKI67, MMP9, MT1E, MT1G, MT1H, MT1M, MT1X, MT2A, MUC16, MUC6, NAV3, NDRG1, NEGR1, NFKB1, NFKBIA, NME2, NNMT, NR4A1, PCK1, PCSK1N, PDE10A, PDE3A, PDE3B, PDE4B, PDE4D, PDLIM3, PEG10, PELI2, PI3, PID1, PIK3C2G, PLAAT4, PLAT, PLAUR, PMEPA1, PPP1R16B, PTGES, PTPRM, PTTG1, RAB31, RARRES1, RASD1, RBP1, RGS1, RGS2, RHEX, RIMKLB, RIPOR2, RPS10, RPS27A, RPS4X, RPS7, RRAD, RRM2, S100A2, S100A9, SAA1, SACK1A, SACK1D, SDK1, SERPINA3, SERPINB2, SERPINB3, SERPINB9, SERPINE1, SLC2A3, SLC35F3, SLIT2, SLPI, SLURP2, SNAI1, SORCS2, SOX7, SPINDOC, SPP1, SRGN, STAT4, STC1, TAF4B, TAGLN, TGFBI, TGM2, TIMP1, TIMP3, TNFAIP3, TNS4, TOP2A, TULP2, UBE2C, VASN, VCAN, VIM, WFDC2, WNT9A, ZBTB16, ZC3H3, ZEB2, ZFAND2A, ZNF114

Column: supplementary_table_s5_deg_list_for_cluvar_subclones_bbaf603.xlsx-pancreatic_cancer_down-Unnamed_3
Genes (167): ADAMTS9, ADH1C, AGR3, ANKRD36C, ANXA10, ATF3, ATP10B, BCAS1, BPIFB1, C1R, CA9, CACNG8, CASR, CATSPERB, CCDC183, CCN1, CCSER1, CD74, CDKN1C, CEACAM5, CEACAM6, CHD9NB, CLDN18, CLU, CP, CPNE4, CSKMT, CTSE, CXCL17, CXCL2, DALRD3, DEPTOR, DOC2B, DOCK3, DUOX2, EDIL3, EEF1G, EGLN3, EIF4A3, ENTREP2, EREG, F5, FADS3, FAM3D, FER1L6, FOS, FOSB, FUT8, GCH1, GCNT1, GDA, GPC6, GPX2, GRID1, HES1, HLA-DPA1, HLA-DQA1, HLA-DRA, HLA-DRB1, HLA-DRB5, HMGB3, HOMER1, HPGD, HTR1F, ICAM1, IFITM1, IFITM2, IFITM3, IGFBP2, IGFBP7, IL1R2, ITPKC, JUN, KBTBD12, KLF2, KRT23, LDHB, LGALS4, LRP1B, LUZP2, LY6D, MECOM, MED29, MEPCE, MGST1, MIA, MMP7, MT1E, MT1G, MT1H, MT1M, MT1X, MT2A, MUC1, MUC3A, MUC4, MUC5AC, MUC5B, MUCL3, NFKB1, NFKBIA, NFKBIZ, NME2, NNMT, NRARP, NTRK3, OLFM4, ONECUT1, PDE4D, PDK4, PGGHG, PI3, PIK3R3, PLAAT4, PLEKHA4, PNPLA2, POLR2A, PPARG, PPP2R2B, PTGES, RAPGEF5, RFX2, RIMKLB, ROR1, RPS10, RPS27A, RPS4X, RPS7, RRAD, S100A2, S100A9, SACK1A, SAE1, SCD, SCIN, SCTR, SDK1, SERPINB3, SLC40A1, SLC4A4, SLPI, SOX7, SPIRE2, SRGN, SULT1C2, TAF4B, TCN1, TENM4, TFF1, TFF2, TGFBI, TIMP1, TM4SF4, TMC5, TMEM107, TMEM163, TNFAIP2, TNFRSF10D, TSPAN1, TSPAN8, TXNIP, UAP1, UPK1B, XKR6, ZC3H12B, ZNF584, ZNF608

Column: supplementary_table_s5_deg_list_for_cluvar_subclones_bbaf603.xlsx-pancreatic_cancer_down-Unnamed_6
Genes (66): ADH1C, ADIRF, AKR1C2, C1R, CA9, CALD1, CD109, CDKN1C, CDKN2A, CENPF, COL6A2, CXCL2, EDN1, EEF1G, G0S2, GAPDH, GPC6, GRK6, HLA-DPA1, HLA-DRA, HLA-DRB1, HLA-DRB5, HMGB3, IFITM1, IFITM2, IFITM3, IGFBP2, IGFBP7, KRT14, KRT16, KRT17, KRT5, KRT6A, KRT7, KRT81, LAMA3, LAMC2, LDHB, LY6D, MGST1, MIA, MT1E, MT1G, MT1H, MT1M, MT1X, MT2A, NME2, PDE10A, PLAAT4, PTGES, PTTG1, RAB31, RPS10, RPS27A, RPS4X, RPS7, S100A2, S100A9, SACK1A, SERPINE1, SRGN, TGFBI, TIMP1, TIMP3, TNS4

Column: supplementary_table_s5_deg_list_for_cluvar_subclones_bbaf603.xlsx-pancreatic_cancer_down-Unnamed_9
Genes (213): ADAM28, ADAMTS9, ADH1C, AGBL4, AGR2, AGR3, AK8, ANGPTL4, ANKFN1, ANKRD36C, ANXA10, ARHGEF38, ARMH1, ATF3, ATP10B, BCAS1, BPIFB1, BTNL8, CA9, CABYR, CACNG8, CASR, CATSPERB, CATSPERG, CCDC183, CCDC85A, CCSER1, CEACAM5, CEACAM6, CFAP45, CHD9NB, CITED2, CLDN18, CLU, COL9A2, CPNE4, CRACD, CSKMT, CTSE, CXCL17, CYP3A5, DALRD3, DCDC2, DEPP1, DEPTOR, DNAH5, DOC2B, DOCK3, DUOX2, DYNC2H1, EDA, EDIL3, EGLN3, EIF4A3, ENTREP2, ERN2, ERO1B, F5, FADS3, FAM117A, FAM3D, FAM53C, FER1L6, FILIP1L, FMO5, FOS, FOXA3, FRY, FSIP2, FUT8, GADD45G, GCNT1, GDA, GNA14, GRID1, GSDMB, GUCY1A2, H2BC18, H4C3, HDAC9, HES1, HLA-DRB5, HPGD, HTR1F, ID2, IFITM2, IL1R2, IL1RAPL2, JUN, KBTBD12, KCND2, KCNH8, KCNQ3, KIF26B, KLF2, KLHL15, KRT23, LARGE1, LEFTY1, LGALS4, LRATD1, LRP1B, LRRN1, LUZP2, LY6D, LYZ, MACC1, MAF, MAGI1, MAP2, MECOM, MED29, MEGF6, MEIS1, MUC1, MUC3A, MUC4, MUC5AC, MUC5B, MUCL3, NAALADL2, NALF1, NBEAL2, NFKBIZ, NLGN1, NPAS3, NPL, NPSR1, NR3C2, NR5A2, NRARP, NRG3, NTN4, NTRK3, OLFM4, ONECUT1, PCED1B, PCSK5, PDE4C, PDGFB, PDK4, PGGHG, PIK3R3, PIP5K1B, PLB1, PLCB4, PLCG2, PLEKHA4, PNPLA2, POLR2A, POU3F1, PPARG, PPM1L, PPP2R2B, PRKCG, PRKG1, RAPGEF5, RASD1, RELT, RERG, RFX2, RGS7, RIPK1, RNF183, ROR1, SCD, SCIN, SCN9A, SCTR, SEMA4A, SIPA1L2, SLC40A1, SLC4A4, SOCS1, SORBS2, SPINDOC, SPINK1, SPIRE2, SPP1, STXBP6, SULT1C2, TCIM, TCN1, TENM3, TENM4, TEX14, TFF1, TFF2, TFF3, TLE4, TM4SF4, TMC5, TMEM163, TMEM178B, TMEM238L, TNFAIP2, TNFRSF10D, TOX, TSHZ2, TSPAN1, TSPAN8, TSPYL2, TXNIP, UPK1B, UTY, VNN1, XKR6, ZC3H12B, ZNF19, ZNF584, ZNF608, ZNF804A, ZNF844

Column: supplementary_table_s5_deg_list_for_cluvar_subclones_bbaf603.xlsx-pancreatic_cancer_down-Unnamed_12
Genes (72): ADIRF, AKR1C2, ANKRD37, ANPEP, C1R, CALD1, CARD18, CDKN1C, CDKN2A, COL1A1, COL6A2, CSKMT, EGR3, FKBP5, FOS, FOXA3, GCNT1, GEM, GPC6, GTF2A1, H2BC18, HMGB3, IFITM1, IMMP2L, INTS6, ITPKC, JUN, KLHL15, KRT14, KRT17, KRT5, KRT6A, KRT81, KYNU, LDHB, LINGO2, MT1E, MT1G, MT1M, MT2A, MUC4, NALF1, NBEAL2, OAT, PDE10A, PDE3A, PDE4D, PDGFB, PELI2, PID1, PIK3C2G, PIK3R3, PTGES, PTPRM, RAB31, RELT, RGS2, RIMKLB, SACK1A, SDK1, SERPINE1, SORCS2, SPP1, SRGN, TAF4B, TENT5C, TEX14, TNS4, TSPYL2, WNT9A, ZNF114, ZNF821

Column: supplementary_table_s5_deg_list_for_cluvar_subclones_bbaf603.xlsx-pancreatic_cancer_down-Unnamed_15
Genes (265): ABHD8, ABTB2, ABTB3, ACER2, ACSM3, ADGRL3, ADIRF, AFMID, AKAP12, AKR1C2, ANGPTL4, ANKRD37, ANPEP, AQP5, AREG, ARHGAP15, ARMH1, AUTS2, AZIN2, BAG3, BAMBI, BCAR3, C11orf96, C1R, C2CD4B, C3, CADM1, CALD1, CAMK1D, CARD18, CCDC80, CCL20, CCL4L2, CCN1, CCNE2, CD109, CD83, CDKN1C, CDKN2A, CEBPA, CEMIP, CITED2, CLDN5, COL1A1, COL1A2, COL3A1, COL6A2, COXFA4L3, CPA6, CROCC, CRTAC1, CRYAB, CSGALNACT1, CSRNP2, CXCL1, CXCL3, CXCL5, CXCR4, DALRD3, DDIT3, DDIT4, DIPK2A, DLGAP1, DNAJB1, DUSP2, EAF2, EGR1, EGR3, EIF4A3, EMP1, EPHB3, F3, FADS3, FAM117A, FAM53C, FKBP5, FOXA3, FOXJ1, G0S2, GABRP, GCH1, GCNT1, GEM, GNGT1, GPC6, GREB1L, GRIN2D, GULP1, H2AC11, H2BC11, H2BC5, H3C12, HAS3, HERPUD1, HEXIM1, HKDC1, HLA-DQA1, HMGA2, HMGB3, HSF4, HSPA1A, HSPA1B, HSPA2, HSPA6, HSPD1, HSPH1, ID2, IER3, IGFBP5, IL1B, IMMP2L, INSIG1, INTS6, IRF8, ITGA2, ITPKC, ITPR1, JUN, KHDRBS3, KLHL15, KRT14, KRT16, KRT17, KRT5, KRT6A, KRT7, KRT81, KYNU, LAMA3, LARGE1, LDHB, LDLRAD4, LIF, LINGO2, LRMDA, LRRN1, MACROD2, MAF, MAFA, MAFB, MATN1, MED29, MEGF6, MEIS1, MEPCE, MGP, MGST1, MMP9, MSR1, MT1X, MT2A, MUC16, MUC4, MYLIP, MYRFL, NAALADL2, NALF1, NBEAL2, NDRG1, NEGR1, NFKBIZ, NPTX1, NR3C2, NR4A1, NRARP, NUAK2, NUP210L, OAT, PCSK1N, PDE10A, PDE3A, PDE3B, PDE4B, PDE4D, PEG10, PELI2, PGGHG, PID1, PIEZO2, PIGR, PIK3C2G, PLAT, PLAUR, PLCB1, PMEPA1, POU3F1, PPP1R3C, PRKN, PTGES, PTPRC, PTPRM, PTPRR, PTTG1, RAB31, RASD1, RASGRP3, RBP1, RELT, RFTN2, RGS16, RGS2, RGS6, RHEX, RIMKLB, RIPK1, RIPOR2, RRAD, RRM2, S100A9, SAA1, SACK1A, SACK1D, SAE1, SAMSN1, SCN9A, SDK1, SDK2, SERPINA1, SERPINA3, SERPINB2, SERPINB9, SERPINE1, SESN3, SLC16A13, SLC2A3, SLC35F3, SLC3A1, SLC8A1, SLIT2, SNAI1, SOCS1, SORCS2, SOX6, SOX7, SPINDOC, SPP1, SRGN, STC1, TAF4B, TENT5C, TEX14, TGFBI, TGM2, THRB, TIMP3, TLE4, TMEM107, TMEM232, TNFAIP3, TNFRSF10D, TNK1, TNS4, TSPYL2, UAP1, VAMP1, VASN, VCAN, VIM, WNT9A, ZBTB16, ZC3H3, ZCWPW1, ZEB2, ZFAND2A, ZNF114

Column: supplementary_table_s5_deg_list_for_cluvar_subclones_bbaf603.xlsx-pancreatic_cancer_down-Unnamed_18
Genes (290): ABTB3, ACER2, ADAM28, ADAMTS9, ADGRL3, ADH1C, AGBL4, AGR2, AGR3, ALDH1A2, ANKFN1, ANKRD36C, ANXA10, AQP5, ARHGEF38, ATF3, ATP10B, AUTS2, BAMBI, BCAS1, BNIP5, BPIFB1, BTNL8, C2CD4B, CA8, CACNA1C, CACNA1D, CACNG8, CADM1, CASR, CATSPERB, CATSPERG, CCDC181, CCDC183, CCDC200, CCDC85A, CCSER1, CEACAM5, CEACAM6, CEMIP, CFTR, CHD9NB, CHRM3, CHRNA7, CLDN18, COL1A2, COL9A2, CP, CRACD, CSKMT, CSRNP2, CTSE, CXCL17, CYP1B1, CYP3A5, DALRD3, DCDC2, DDIT3, DEFB1, DEPP1, DEPTOR, DIPK2A, DLGAP1, DMBT1, DNAH5, DOC2B, DOCK3, DUOX2, DUOXA2, DYNC2H1, EAF2, EDA, EDIL3, EGLN3, EGR3, ENTREP2, EPHA4, EPHB3, ERN2, F5, FAM3D, FER1L6, FMO5, FOXA3, FOXJ1, FRY, FSIP2, FUT8, FYN, GADD45G, GCNT1, GDA, GDF15, GNA14, GPX2, GRID1, GRIN2D, GUCY1A2, GULP1, H2BC18, H2BC5, H4C3, HAP1, HAS3, HDAC9, HERPUD1, HES1, HHLA2, HILPDA, HLA-DRB5, HMGA2, HMGCS1, HSPH1, HTR1F, IFITM2, IGFBP1, IGFBP3, IGSF11, IL17RB, IL1R2, IL1RAPL2, IL7R, INSIG1, IRF8, ITGBL1, ITPR1, KBTBD12, KCND2, KCNH8, KCNQ3, KHDRBS3, KIF26B, KLF2, KLHL15, KRT23, LARGE1, LEFTY1, LGALS4, LRATD1, LRRN1, LSAMP, LUZP2, LY6D, LYZ, MACC1, MAF, MAFA, MAGI1, MARCHF3, MATN1, MECOM, MEGF6, MEIS1, MEPCE, MIA, MMP7, MUC1, MUC3A, MUC4, MUC5AC, MUC5B, MUCL3, MYLIP, MYRFL, NAALADL2, NBEA, NBEAL2, NCKAP5, NFKBIZ, NKAIN3, NLGN1, NPAS3, NPL, NPSR1, NR3C2, NR5A2, NRG3, NTN4, NTRK3, NUAK2, OAT, OLFM4, ONECUT1, PCED1B, PCSK5, PDE4C, PDK4, PGC, PGGHG, PHGR1, PIEZO2, PIGR, PIP5K1B, PLCB4, PLCG2, PLEKHA4, PNPLA2, POLR2A, POU3F1, PPARG, PPM1L, PPP2R2B, PRKG1, PRKN, PSCA, PTPRC, RAB26, RANBP17, RAPGEF5, RASGRP3, RASL11A, RELT, RERG, RFX2, RGS16, RGS7, RIPK1, RNASE1, RNF183, ROR1, SAE1, SAMSN1, SCD, SCIN, SCN9A, SCTR, SDK2, SEMA6A, SERPINA1, SESN3, SHISA2, SIPA1L2, SLC3A1, SLC40A1, SLC4A4, SLC6A14, SLC6A8, SOCS1, SORBS1, SORBS2, SOX5, SOX6, SPINK1, SPIRE2, STPG2, STXBP6, SULT1C2, SYTL3, TBC1D31, TCIM, TENM4, TESC, TFF1, TFF2, TFF3, THRB, TLE4, TM4SF1, TM4SF4, TMC5, TMEM107, TMEM163, TMEM178B, TMEM232, TMEM238L, TNFAIP2, TNFRSF10D, TNFRSF11B, TNFSF15, TOX, TSHZ2, TSPAN1, TSPAN8, TTN, TUBA1A, TXNIP, UPK1B, UTY, VNN1, VWA3B, WFDC10B, XKR6, ZC3H12B, ZCWPW1, ZMAT1, ZNF19, ZNF584, ZNF608, ZNF804A, ZNF844
